Gene lists read by software from the paper's tables and supplementary files (Rummagene). Names were converted to human gene symbols, whatever the organism studied; row order is not kept.

Genes (10): CXCL10, CXCL11, CXCL8, CXCR4, IL1R1, IL6, NFKBIZ, TNF, TNFAIP3, TNFRSF21
Column: emmm0005-1335.nxml--Unnamed_0
Caption: increased expression of nine inflammatory-related genes and GDNF addition further enhanced their expression (Table **2**)  Inflammatory genes increased with Fulvestrant ± GDNF in 6-day treated MCF7/Aro cellsSymbolIL6IL8CXCL11CXCL10TNFAIP3IKBZTNFRSF21CXCR4IL1R1TNF

Paper: PMC3799490
